Gene lists read by software from the paper's tables and supplementary files (Rummagene). Names were converted to human gene symbols, whatever the organism studied; row order is not kept.

Genes (19): PAF1 TBP UBC ACTB B2M NLRX1 YWHAZ APOBEC3G SLFN11 IFIT1 PLOD1 MX1 HMBS MX2 PSIP1 SAMHD1 GAPDH BST2 TRIM5
Column: mmc1.xlsx-Table_S1_qPCR_Assays-Table_S1_qPCR_ssays_used_to_measure_restriction_factors_co-factors_ISGs_and_reference_genes
Caption: Supplementary Table 1

Paper: PMC6442000
